Gene lists read by software from the paper's tables and supplementary files (Rummagene). Names were converted to human gene symbols, whatever the organism studied; row order is not kept.

Genes (6): BAG6, C6orf47, CLIC1, GPANK1, MSH5, PRB3
Column: v1.xml-Table_1-Guest

Paper: PMC8294166
